Paper: PMC2946598
Gene lists read by software from the paper's tables and supplementary files (Rummagene). Names were converted to human gene symbols, whatever the organism studied; row order is not kept.

Column: v1.xml-Table_2-Genesymbol
Genes (7): CHUK, IKBKB, IKBKE, MMP9, NFKB1, RELA, RELB
